Paper: PMC9664413
Gene lists read by software from the paper's tables and supplementary files (Rummagene). Names were converted to human gene symbols, whatever the organism studied; row order is not kept.

Column: main.nxml--Unnamed_0
Caption: process only (including viral proteins E and NS5) (Figs. 9 and S9B). For illustration, **Table 3**  List of top 10 proteins interacting with TBEVC identified via LC–MS/MSTBEV infectionNS5OASLRPL9TRIM28WARSIFIT1ATP2A2SART3HERC5TBEVC transfectionRRP1BATP5A1NOLC1ZC3HAV1BRIX1
Genes (14): NOLC1, RAF1, HERC5, SART3, ATP2A2, ATP5F1A, ZC3HAV1, RRP1B, BRIX1, IFIT1, RPL9, TRIM28, WARS1, OASL

Column: mmc6.xlsx-H-HNC-Unnamed_285
Caption: Table S6
Genes (174): YTHDC2, RPS15A, GRSF1, SF3B2, NKRF, EXOSC6, ELOA, RPL5, MRPS22, DNAJC13, RPL23, IFIT1, RPL8, RPS27, ARHGEF2, RRP1B, HNRNPU, DPM1, FMNL3, RPS19, EXOSC4, SRPK1, RPS3A, HMGA2, RPL3, HERC5, RPS12, DKC1, EIF5B, RPL12, RPL7, PSMD11, RPL15, PURA, RPL19, SRPK2, RPL34, PDCD11, RPL30, SART3, TP53, EXOSC1, OASL, SEC61B, KIFC1, MTREX, SRSF9, RPS13, SRSF2, RPL24, RPLP1, FN1, DDX18, CHTOP, IBTK, RAF1, SNRNP200, RPL23A, TSR1, RPL31, RPL27A, CSDE1, ALKBH5, DNTTIP2, TSLIG3B, HSPB1, SRSF5, RSL1D1, EBNA1BP2, STAU1, RBM4, SSB, DDX56, RPL36, RPL4, EXOSC10, TOP2A, LSG1, NUCLEOLIN, RPS23, BRIX1, RPS7, CMAS, ZC3HAV1, EEF2, MYBBP1A, MAK16, TBL2, DDX24, RPL13A, ZC3H18, MCM5, RBM28, HNRNPH2, RPL18, NPM1, RRS1, NAP1L1, RPS14, PYCR2, NOP16, XRCC6, DDX47, RPL10A, SMARCA5, VIRMA, BYSL, STRAP, GPATCH4, EXOSC3, RPS25, XRCC5, RPL10, MRPL11, GCN1, MAP4, IK, RRBP1, IFRD1, SND1, WARS1, DDX21, RPL6, RPS8, HNRNPA0, RPLP2, ATP2A2, RPS5, ATP5F1A, TRIP12, RPL11, RPS15, RPS27A, RPL28, MCM3, KPNB1, RPL7A, GTPBP4, GRWD1, RPL21, ABCF1, TRIM28, NOP2, RPL18A, RPL14, IFI16, PRPF8, RPL29, MECP2, FTSJ3, RPS24, MRPS23, SRRM1, GNL3, RPS6, RPL35A, RBM15, RPL13, NUSAP1, MRTO4, RPL9, RPS3, GAR1, RPS17, MAGEB1, RPS26, ALYREF, KTN1, CBLL1, CKAP4, RPS28, RRP12, MACROH2A1, RPL32

Column: mmc7.xlsx-C-HNC-Unnamed_285
Caption: Table S7
Genes (95): NOP16, DYNC1H1, DDX21, RPLP2, TOP2A, FBL, EEF2, RPLP1, LMNB1, SURF6, RPS3A, EIF3E, DDX24, H1-4, RBM28, CSDE1, YLPM1, H1-5, PSMD11, RPL5, TSR1, IFI16, RPL6, IFIT1, RBM15, MAGEB1, MECP2, DDX18, TRIM28, ANXA1, NKRF, SMARCA5, RPL30, DKC1, PRP4K, CKAP4, EIF5B, HNRNPU, PDCD11, RUVBL2, SAFB2, EXOSC10, NOP2, NAP1L1, RRP12, ZC3HAV1, MYBBP1A, CPSF3, SART1, FN1, LMNA, RPL14, HMGA1, PRPF8, MRPL11, ELOA, PAICS, RPL24, RPS28, RRP1B, HERC5, TNC, RPL27A, RPL9, RPL12, XRCC6, H1-2, EBNA1BP2, RPL28, SAFB, RPS19, RSL1D1, RRBP1, HMGA2, XRCC5, TSLIG3B, DNTTIP2, PCBP1, NPM1, SDCBP, PFN1, MTREX, SLTM, HNRNPD, CBLL1, WARS1, ATP5F1A, HELZ2, OASL, SNRNP200, NOLC1, BRIX1, RPS15, DDX47, RPS24
